Paper: PMC8048495
Gene lists read by software from the paper's tables and supplementary files (Rummagene). Names were converted to human gene symbols, whatever the organism studied; row order is not kept.

Column: ALZ-17-489-s003.xlsx-Blad1-Gene_stable_ID
Caption: Supplementary information  Click here for additional data file
Genes (261): CSMD1 SORCS3 SMYD3 KCNIP4 DPYD FRMD4A SUMF1 DGKB HS6ST3 MYO16 CDH18 LSAMP MAST4 SLC4A10 ZNF385D RGS6 PRKN MACROD2 MARCHF1 TAFA1 KIF26B PCDH11Y CTNNA3 DSCAM DCC GPHN WWOX UNC5D CALN1 SEMA6D LINGO2 RABGAP1L FIP1L1 GRM8 LRMDA MAPK10 ENOX1 CACNA1C PCDH15 PDE4D GALNTL6 AGBL4 SNTG1 AFF3 TENM2 DAB1 SYT1 PRKD1 SUPT3H PRKCE LRRC7 ADGRB3 ANK2 THSD4 FGF14 PDE4B DOCK1 ROBO2 ZBTB20 RYR3 MECOM AUTS2 KCNQ5 NFIA CSMD2 MAGI1 LRBA LRRC4C MAGI2 EPHA6 NPAS3 SORCS1 LRP1B RORA SLC9A9 GRM7 FSTL5 KCNMA1 ARHGAP24 EPHB1 GALNT17 STPG2 KIRREL3 NRXN1 DNM3 TRAPPC9 STK3 DCDC1 GMDS AVL9 CTNND2 ADARB2 MYT1L FOXP2 CDH13 NELL1 NTM ULK4 SLIT3 PTPRG CNTN5 SPAG16 ST6GALNAC3 SNX29 RALYL THSD7B ZNF804B HPSE2 ANK3 ADGRV1 PARD3B VPS13B DACH2 CNTN4 RYR2 SOX6 USH2A NAV2 PTPRM CADPS2 GPC5 SGCZ BCAS3 PDE1C NEGR1 PSD3 SPOCK1 CACNA2D3 NRXN3 EGLN3 DLGAP1 GPC6 ADGRL2 NAALADL2 ATP8A2 DIAPH2 ROBO1 LARGE1 FRMPD4 GRM5 CDKAL1 WDPCP ANKS1B DLG2 FAT3 LRRTM4 MALRD1 SORCS2 IL1RAPL1 EXOC6B CLSTN2 ADK INPP4B TENM1 CCSER1 GRID2 ERBB4 UNC13C CPNE4 LUZP2 LPP FGF13 TTC28 CEP112 GRID1 HIVEP3 KHDRBS2 RBFOX1 RBMS3 PTPRK TMEM117 PTPRT NKAIN3 EIF2B5 NBEA TAFA2 CDH12 SEMA3A NLGN1 MDGA2 PHACTR1 CREB5 PCDH11X DPP6 TRHDE PRKG1 AGAP1 ELMO1 PDE10A SCAPER CNTNAP5 RAD51B CADM2 RASGEF1B NALF1 NRG3 CDH4 RGS7 TBC1D5 FOXP1 CHRM3 ARHGAP6 ERC2 SDK1 RUNX1 GALNT13 PACRG CA10 DPP10 MGAT4C DOCK3 NCAM2 KIAA1217 CSMD3 SGCD HDAC9 ARHGAP15 BANK1 ALDH1A2 SUGCT IMMP2L NCKAP5 TMEM132D FGF12 NKAIN2 IL1RAPL2 ESRRG PLCB1 NRG1 CNBD1 UTRN TENM4 PCDH9 DMD TENM3 ALK PARD3 OPCML RBFOX3 CFAP299 TRPM3 LAMA2 KCNMB2 PTPRD PTPRN2 LHFPL3 DENND1A CAMTA1 CTNNA2 SYN3 CNTNAP2 GABRG3 RIMS2 GRIK2 EXOC4 ASIC2 ASTN2 CDK14 PLCL1 EYS KALRN

Column: ALZ-17-489-s003.xlsx-Blad1-Gene_name
Caption: Supplementary information  Click here for additional data file
Genes (269): NFIA SORCS1 KIAA1217 CADM2 LUZP2 LRRTM4 MECOM MAPK10 SGCD AGBL4 ZNF804B BANK1 CDKAL1 PHACTR1 CNTNAP2 KCNIP4 FSTL5 NEGR1 DLG2 EPHB1 TMEM117 ELMO1 NCAM2 ENOX1 ADGRV1 CALN1 RBFOX3 ARHGAP15 RYR2 AUTS2 GALNT17 DPYD DOCK3 FRMPD4 GRID1 LRRC7 MAGI2 CACNA1C PARD3B GALNT13 NTM NAV2 NPAS3 SNTG1 PTPRG SLC4A10 PARD3 LPP CLSTN2 TRHDE PTPRD MAGI1 SPOCK1 SEMA6D PTPRT ROBO1 RORA RYR3 CADPS2 GRIK2 VPS13B ADGRL2 GRM8 LINGO2 GPHN TENM2 NLGN1 SUGCT HIVEP3 TAFA2 DCDC1 ANKS1B MYT1L EXOC6B ADARB2 EXOC4 DCC CNTNAP5 ARHGAP24 NAALADL2 HS6ST3 DAB1 AGAP1 DSCAM STK3 LRMDA ADGRB3 RUNX1 UTRN ALDH1A2 EGLN3 CNTN5 ANK2 LSAMP GRID2 UNC13C THSD4 IQCJ-SCHIP1 NRG3 GMDS SHANK2 LAMA2 CSMD2 TSPAN7 MAST4 SGCZ KCNMB2 NRG1 CTNNA3 NKAIN2 SNX29 GABRG3 PLCB1 ANK3 SLC9A9 FIP1L1 ATP8A2 CPNE4 DPP6 CCSER1 MDGA2 CNTN4 CSMD1 FGF12 GALNTL6 NBEA PTPRM DOCK1 CDH4 PCDH15 ERBB4 RALYL CDH13 TRAPPC9 DACH2 SLIT3 FHIT PDE10A WWOX PCDH11Y KIRREL3 AGBL1 NCKAP5 RGS7 SYN3 DNM3 SMYD3 CHRM3 KHDRBS2 CACNA2D3 AVL9 CNBD1 KALRN TMEM132D CEP112 FRMD4A PTPRN2 ADGRL3 CTNNA2 ARHGAP6 UNC5D BCAS3 LARGE1 TTC28 KCNMA1 CDH18 FOXP1 NELL1 ERC2 MCTP1 ASTN2 RBMS3 CAMTA1 PDE4B DPP10 TRPM3 SORCS3 IL1RAPL1 SUMF1 RASGEF1B PRKG1 PACRG GPC5 HPSE2 RGS6 OPCML EIF2B5 AFF3 CDK14 SORCS2 ADK MGAT4C CREB5 IMMP2L CSMD3 PDE1C PLCL1 CTNND2 CA10 RABGAP1L FGF14 LRP1B PRKN ULK4 SDK1 KIF26B TENM3 MACROD2 LHFPL3 MARCHF1 ZNF385D DLGAP1 PCDH11X NRXN1 ST6GALNAC3 WDPCP GRM7 TAFA1 THSD7B PSD3 TBC1D5 STPG2 PRKD1 SOX6 KCNQ5 HDAC9 ROBO2 NKAIN3 DMD PTPRK DIAPH2 CFAP299 SCAPER FGF13 PCDH9 ESRRG NRXN3 TENM4 DENND1A INPP4B SEMA3A MALRD1 RAD51B GRM5 LRBA EYS IL1RAPL2 PDE4D MYO16 SUPT3H RIMS2 CDH12 ATRNL1 FAT3 USH2A SYT1 LRRC4C ALK EPHA6 GPC6 SPAG16 FOXP2 TENM1 ZBTB20 NALF1 ASIC2 RBFOX1 PRKCE DGKB
